Paper: PMC6966483
Gene lists read by software from the paper's tables and supplementary files (Rummagene). Names were converted to human gene symbols, whatever the organism studied; row order is not kept.

Column: cancers-11-01859.nxml--Gene
Caption: the SWI/SNF complex in PDAC [49] (Table 1). ARID1A expression is decreased in PDAC (**Table 2**)  Summary of immunohistochemistry (IHC) analysis for subunits of ATP-dependent chromatin remodeling complexes in PDAC patient samplesARID1AARID1BPBRM1SMARCA2SMARCA4SMARCC1BCL7BUCHL5CHD5
Genes (60): ACTL6B, ACTR5, ACTR8, ARID1B, ARID2, BAZ1A, BAZ1B, BAZ2A, BCL11A, BCL11B, BCL7A, BCL7B, BCL7C, BICRA, BICRAL, BPTF, BRD7, BRD9, CECR2, CHD2, CHD3, CHD4, CHD5, CHD6, CHD7, CHD8, CHD9, CHRAC1, DPF1, DPF2, DPF3, INO80B, INO80C, INO80D, INO80E, MCRS1, NFRKB, PBRM1, PHF10, POLE3, RBBP4, RBBP7, RSF1, RUVBL1, RUVBL2, SMARCA2, SMARCA4, SMARCA5, SMARCB1, SMARCC1, SMARCC2, SMARCD1, SMARCD2, SMARCD3, SMARCE1, SS18, SS18L1, TFPT, UCHL5, YY1

Column: cancers-11-01859.nxml--Protein
Genes (9): ARID1A, ARID1B, BCL7B, CHD5, PBRM1, SMARCA2, SMARCA4, SMARCC1, UCHL5
